Paper: PMC11252205
Source: Rummagene, which extracts columns of genes from supplementary tables. Genes are given as human symbols even where the study used another organism, and not in the table's order.

Column: 401_2024_2765_MOESM1_ESM.docx-0-Unnamed_1
Genes (48): CTSD, HNRNPA1, HNRNPA2B1, HNRNPA3, HNRNPAB, HNRNPC, HNRNPD, HNRNPDL, HNRNPF, HNRNPH1, HNRNPH2, HNRNPH3, HNRNPL, HNRNPM, HNRNPR, HNRNPU, HNRNPUL1, HNRNPUL2, HSP90AA1, HSP90AB1, HSPA4L, HSPB8, HUWE1, LAMP1, LAMP2, MATR3, PSME1, PSME2, PSME3, RAB14, RAB1B, RAB5A, RAB5C, RAB6A, SCARB2, SQSTM1, TARDBP, UBAP2L, UBE2K, UBR3, UBR4, UCHL1, VCP, VPS25, VPS29, VPS35, XIRP1, XIRP2

Column: 401_2024_2765_MOESM1_ESM.docx-3-Unnamed_0
Genes (10): HNRNPC, HNRNPH2, HNRNPUL1, HSPB8, LAMP1, LAMP2, PSME2, PSME3, UCHL1, XIRP2
